Source: Rummagene, which extracts columns of genes from supplementary tables. Genes are given as human symbols even where the study used another organism, and not in the table's order.

Genes (1063): TATDN1, STK25, ZUP1, ZBED5, ZFP36L2, E4F1, SERPINB9, ATP2B4, H2AX, RUFY3, GPD2, HACD4, SRF, APP, FECH, PAQR8, NCK2, RABL6, CD68, KLF2, AMIGO2, PLEC, CA5B, FHL1, SEL1L, AFDN, HEXD, NDUFS7, MFSD1, STX12, MMP19, GALNT12, IFFO2, ATRN, ADAM17, TEX2, UNC119, CCL23, FBRS, PIK3CB, SH3PXD2B, BLOC1S1, TFPI, PARP10, CCDC88A, CBFB, IDH2, SERTAD2, GIMAP8, LTA4H, CEP162, LBH, ADSL, DNAJC13, DENND4A, ZDHHC3, DAB2, EPN1, WDR55, CHMP1A, PRPF6, WDR75, AKT1, NIBAN1, GTPBP1, SHKBP1, MKNK2, MAP7D1, THADA, FER1L6, TMEM33, AKAP8, FTH1, SAP30L, HSPBAP1, PER1, RTN4, SLC36A4, LSM4, UAP1, STK10, CHMP2A, SAP30BP, EIF3G, QTMAN, SDCBP, FABP4, CPVL, ACO1, ARHGAP18, KLF6, SBF1, GPR183, SASH3, YY1, SIPA1L1, TGFBR3, HEATR1, HINT1, TTC7B, TIMMDC1, RPS12, IRAK3, RNF213, ZFYVE26, ZNF37A, FOSL2, RRP36, ZNF100, FBXL14, KBTBD8, EHD4, ALPK1, EEA1, KIAA1671, PHB2, SEMA4D, ANXA5, SH3BP2, WRN, ABHD5, PBX2, BST2, CD69, UBA7, CLIC4, HEXB, APOC2, THOC5, PLXDC2, TREM1, PTPRCAP, MAP2K2, TBC1D4, KRCC1, PSMC4, APOBEC3G, KRIT1, PLA2G12A, CERK, DENND1C, EGLN2, KCNMB1, COX5B, MTHFD1L, UQCRC1, BMAL1, LRP1, H2AC12, ATP13A1, SAMD1, AIM2, RPL7A, GAPDH, FAM89A, PPM1G, RNF13, SLC6A6, TNIK, DUSP5, PBRM1, VTI1A, RRM2B, ZNF320, UTP20, MCCC1, CARD8, WASHC4, CENPK, REEP3, SNX10, CLTC, PGAM5, PDE8A, ABCC4, TRAPPC11, OLR1, AWAT2, PDHX, GZMB, PLA2G15, LEPROT, MBIP, LSM6, EIF3F, DHCR24, APLP2, TYK2, RTF2, BCL11B, PNKP, DDX60, ANP32B, RRBP1, SOAT1, DENND4C, THBS1, CDC42EP3, FAM53B, VKORC1L1, MCRS1, GPCPD1, RPL8, PTAR1, SGTA, HCFC1, GOSR1, INPP5D, STMN1, JAG1, IL2RB, CDH1, NME3, KBTBD2, PLSCR1, RNPC3, LMAN2, TMED8, EDF1, LGALS3, RAB3GAP2, FNDC3B, PPP1R9B, PIM3, ITGA6, CPEB4, PRKCB, SKAP1, GNA13, AHR, AXL, PPARG, ESCO1, USP9X, SLC25A40, SPNS1, RIOX2, KIAA0232, ARHGAP45, SMARCA4, XIAP, SDF4, BAZ2B, IFNGR1, ITPKB, SORT1, ID2, IFI35, GANC, BICDL1, SLC29A1, DDX39A, RETSAT, CCM2, FCER1G, FAR1, DRAP1, HSPE1, CDC37, CYFIP1, YPEL3, DDHD1, VPS13B, GIMAP5, SCAMP1, CHMP7, BSCL2, PIAS2, TRABD, ALCAM, RAP2B, BRMS1, UBE2M, COPG2, SGMS2, DIDO1, CD163, TMA7, GK, SLC7A7, SCARB1, CDKN1B, DPF2, AKAP8L, ATP6V1C1, ZNF280D, RAPH1, NCF2, GIMAP4, ZRSR2, ANKRD26, RANBP3, RELA, CDC42SE1, GIMAP7, ADGRE1, BACH1, CRYBG3, SSR2, CORO1A, TSPYL1, RBCK1, CEPT1, TOB1, LGALS8, CD3E, TRIM21, POLR2L, TLR4, DMXL1, MANBA, FER, RELB, MOSPD2, GCC2, RHOH, KAT2A, FCF1, SLC25A37, PIK3C2A, ZAP70, PAK1, IFI44L, H2AC21, SLC35F5, ANXA4, AP5M1, MAP4K1, LDLRAP1, KIF21B, RANBP1, RPL15, CD300LF, SLCO2B1, COMT, CYTH1, SHTN1, MARCO, USP40, ACP5, DDHD2, JTB, POLK, SP110, TMPO, SAFB, ARHGAP4, AP1G1, PDLIM1, PGAM1, CD302, DAAM1, FGD4, GEN1, ETV6, RPS6KA4, ATP8B4, CSNK1G2, ITGAV, H2BC12L, DCTN3, ATP13A3, PDCD6IP, TMEM109, TCIRG1, FMNL1, RPL23A, MRFAP1, DCAF6, SHARPIN, SSH2, LFNG, GAK, EIF5A, VPS37B, ABCG1, CD5, NRP2, EXOC5, ATXN3, EZR, RASA1, FAM50A, CD101, IFIT2, IER5, GPD1L, SART1, EPAS1, H3C1, APOBEC3C, MTM1, EPB41L2, COX8A, GPD1, CHI3L1, CGNL1, HBS1L, ATP9B, GBE1, RPS19, TXNDC16, NCF4, M6PR, H1-5, ZNF675, ARHGAP10, TRIOBP, BHLHE41, NACC1, MRPL12, B3GNT2, ERN1, CPQ, TNRC18, AKNA, MFNG, RBM42, SLBP, CCDC12, MRTFA, YKT6, ATP5F1D, ZNF160, RRAGD, RPL27A, TCEAL9, STUB1, CCDC88B, KIF1B, GFPT1, MKNK1, CLSTN1, FOXN2, RPS19BP1, PPP4C, PPP6R1, SPN, GADD45B, SOCS3, RUBCN, PSME1, UBE2L6, FLVCR2, AGTPBP1, EVI5, GMIP, AKT2, SRRT, LSP1, MAN1C1, CYFIP2, FBXL20, PTMA, WDR36, ALDH1A1, ASAP1, MYOF, LETMD1, SEC61B, STAM2, RNF40, CSK, TAF7, BAG4, MGAT1, APOBEC3H, RPL35, UBXN1, TMT1A, ZNF589, AMOTL1, GMCL1, CD46, FBRSL1, FCHSD1, LIPA, PMAIP1, H2AJ, SLC25A5, MYSM1, USF2, MDM2, HNRNPAB, MBD3, NF1, FGD3, GINM1, PNMA1, SIPA1, NOC2L, ARRDC2, PBXIP1, IFIT3, EIF3B, SYNE3, AXIN1, ELK4, GIT1, ANO6, TRIM28, FAM13A, APOL6, RPS11, SVIL, A2M, GRK2, EPSTI1, DHX58, RCSD1, ROMO1, MKLN1, PBLD, PLEKHO1, CXCL16, SCD, COPE, PLAU, USP33, ETS1, SKI, PSAP, ATP7A, MICAL3, RNFT1, RAB13, MMP14, SETDB2, DRAM2, SMPDL3A, RPL11, HCLS1, ARHGDIA, UBE2E2, MX1, CXCL3, DUSP1, IRF2BP2, RIC8A, RPS6KA5, WSB1, MVP, MGAT4B, COTL1, STOM, STK11, QSER1, ROGDI, RASAL3, VPS8, IPO8, ATP5IF1, BCL7B, VAMP4, NHLRC3, SEMA6B, MYO6, CBX6, PNRC1, TNIP2, DNASE2B, TNFRSF10B, TPT1, PPP1R12C, CNN2, FBXO30, PSME2, PLP2, TBC1D23, SCML4, CERT1, ARHGAP1, RGS2, VWA8, CYBB, NAPA, MRPL34, BZW2, TUBB2B, HLCS, CHSY1, DCTN5, ADCY7, DHX36, PI4K2B, UBASH3B, FBXO38, OSBPL1A, CFL1, MMP2, PPP1R13B, RPS3, NCEH1, MAP4K4, SLC12A6, TPM2, PLS3, RHOQ, AKAP9, SECISBP2L, HIVEP2, HGS, NLRC5, RPL28, DENND2D, TBC1D10B, SLFN5, PTPN12, ODF2, ANXA7, GIGYF1, GPR34, LYPLAL1, ZC3H18, CLEC7A, NOP53, ZRANB1, NUDT5, ACOT11, MERTK, BTBD6, PPP1CA, PRKAR2B, DOCK7, PIN1, SNX13, FRK, MYO18A, LRCH4, ADAM9, MCEMP1, NAA35, GTPBP2, IRF1, PLD3, ETFDH, GPR65, EEF2, RBM8A, ACER3, PLIN2, PSMB6, RAD50, VAPA, ZC3HAV1, H1-2, TLR2, PPIB, PRPS2, DGKH, IFITM1, APPL2, DENND6A, TMEM259, HNRNPA0, CXXC1, NINJ1, CYP20A1, DNMT1, CDC42BPB, HM13, RBM10, UBXN6, PRKCSH, CYTIP, FIG4, CYC1, RPL36, TLN2, EEF1G, METTL9, H2AC6, ENPP1, SLC25A6, TLR1, ACTB, RDX, GATAD2A, VPS13C, ZNF638, ITGB2, SLAMF7, PVR, IARS2, CAPZB, IER2, PLEKHB2, SLC47A1, CTBP1, RPS14, FCHO2, ADRM1, SCPEP1, APIP, CD109, PCYT2, ARF6, MINDY3, HNRNPUL1, TENT2, FNDC3A, S100A4, UPF3A, RAB35, HPCAL1, ARIH1, NOP56, BUB3, PROS1, H2BC8, RPS15, JADE2, ANPEP, SLC30A7, IL10RA, TOB2, CAMK4, GPR137B, PIH1D1, STX3, PIK3CA, TLE5, IRF8, CCDC69, NDUFB7, PRPF39, TRPM7, IKZF1, FURIN, H2AC14, DENND5A, CPSF1, CLASP2, PIK3R5, WRNIP1, ATG7, CLEC4A, SPOCK2, COLEC12, CD177, OSGIN2, EML3, ANKDD1B, SH3GL1, CCDC66, H1-10, PSTPIP1, DDX60L, SIRT7, CCNT2, JUNB, CHIT1, CD9, RPS20, DAPK1, GXYLT1, PRMT3, IGF2R, PEX19, TMEM86A, RALY, NCF1, TMEM150B, SPRED1, TBC1D22A, PFKL, HYOU1, ACTN1, CCPG1, GDAP2, KDM3A, UBTF, SIGLEC11, PTBP1, ATP2A3, LYST, TCF7L2, KLHL12, TNIP1, MTR, GRK6, RASSF4, FPR1, SUN2, ACAP1, PREX1, PHF20L1, NFATC2, PLK3, LARP4, MCTP1, GTF2F1, ZNF335, CALM1, LPP, RNF187, SRCAP, EHD1, ZC3H4, CRY2, CLTB, CSTA, KARS1, KLHDC8B, RNPEPL1, TTC3, ZNF823, EMC2, ELL, GLS, STRN4, MSR1, PSMB10, CHD3, RAB8A, KCTD12, MAFB, DEF6, DGKZ, MYL6, APOL2, SNTB1, SH3KBP1, LYZ, MTA1, MMUT, SGMS1, H2AC20, NSD2, NUDT4, TNFAIP8, CLEC12A, DBNDD2, FNTA, MS4A7, PLCG1, SGPP1, HK3, MBD4, AKAP17A, TMCC3, OSBPL11, POT1, CYB561A3, UNC13D, PDE4B, FABP5, E2F4, ADGRE2, PPIP5K2, UQCRH, SPG11, ADAMTSL4, RPS23, OAS2, ARL15, BRD1, ABCC3, NT5C2, FLII, H1-4, ABHD2, TNNI2, CACNB4, SUMO4, LIMCH1, H2BC5, NUP35, ALAS1, NRIP1, SDC2, GPHN, RASSF8, UBC, PSD4, ANKRD28, RGS1, EXOC6B, MAZ, SERPINE1, BRD7, RNF19B, FCGRT, ABHD17A, SUPT5H, INPP5F, CMAS, HIPK2, IFRD1, DPYSL2, RAC2, LONRF3, MAF1, DBNL, JMJD1C, ATP6V0A1, DPP8, IL1RAP, TGFB1, TAF1B, FYB1, IL4R, PLEKHH2, EIF3K, GOLPH3, ZFYVE16, EEIG1, CCDC88C, GLUL, NUMA1, SATB1, PYGL, SPIRE1, EXOC1, GPS1, RILPL2, ANKRD11, H2BC12, ADIPOR2, GUK1, NKTR, MEF2D, RALGAPA2, DST, CYB5A, SNX24, TANC2, RPS5, JUN, ZEB2, TRIB1, CARD9, GPNMB, SBF2, RCOR1, FRMD4A, COG6, ALOX5AP, ERGIC1, PIK3IP1, MFN1, RPL3, DPH6, ISG20, MAPKAPK2, BUD31, DPYD, EML4, ZNF83, FGR, TTC39B, SMYD2, EVL, PECAM1, MRPS34, GRK3, PTAFR, RPL21, SIK2, IDH1, NFKB2, WLS, BHLHE40, LASP1, MATN2, USO1, MMD, TMEM170B, ZCCHC2, IKZF3, KYNU, H4C12, FAU, PTGER4, SEC24B, CLCC1, RAB43, CYP27A1, TCERG1, GNS, SH3BGRL3, MBTD1, IL13RA1, DDRGK1, CLEC2D, QKI, GCA, SMIM30, HERC4, PGM1, CCDC50, ANKMY2, B3GNT5, STIM1, NFKBIA, PPM1M, PSMC3, PRKAA1, NGLY1, RPL13A, TRAF3, PARP1, TRIM8, ARHGEF1, DOCK4, EEF1B2, MITF, HMGA1, SIRPA, ASAH1, AIP, MRPS26, TM6SF1, KIAA2013, SLC11A2, PLA2G4A, CD3D, CD247, VSIG4, CSRNP1, WASHC5, TP53I13, MARCKS, TPM4, TGM2, SUMF1, CTNND1, LONRF1, DGKA, ARL4C, GIMAP6, PHB1, FDX1, IRS2, STAT1, SRPRA, JUND, LRRFIP2, ST8SIA4, FEM1C, GATAD1, RASGEF1B, MADD, PDCD4, CSGALNACT2, STAT2, PTMS, CD2, WDFY3, IKBKG, TRAF3IP3, POLD3, GPAM, RCAN1, H2BC18, ARHGEF12, H1-3, FKBP8, PKN1, RPL13, TBCC, CD3G, OPTN
Column: mmc2.xlsx-Sheet1-Unnamed_1

Genes (1110): GTPBP1, NUP35, GPHN, NAPA, FNDC3A, AKAP8L, TNIK, CLSTN1, SBF1, PBRM1, ATRN, WASHC4, M6PR, USP40, CDC42EP3, RDX, DOCK4, MAPKAPK2, CCDC12, ANKRD26, BLOC1S1, ATP2A3, ZAP70, CCAR2, ASAH1, PHB2, GIMAP4, ASAP1, CENPK, PREX1, ZEB2, GTPBP2, TBC1D10B, GNS, FHL1, BCL11B, FBRS, EML3, ABCC3, AKT1, CCM2, DENND1C, DNAJC13, RNPEPL1, RETSAT, ENPP1, TOB1, ZDHHC3, PSMB9, BCL7B, IFFO2, GINM1, GNA13, PARP1, ID2, UBXN6, RELB, HYOU1, CDC42SE1, KARS1, SEL1L, ARIH1, RCAN1, POLK, MEF2D, LPP, ACER3, MAF1, DGKA, IFIT3, GIMAP8, ZNF589, IFI44L, MCRS1, GMIP, PNMA1, KIF1B, SHARPIN, CD163, MCTP1, ABHD5, RCSD1, STAT1, RABL6, SIRPA, DEF6, PSMB8, FMNL1, DCTN3, POT1, DDHD2, NAA35, RPL28, DBNDD2, NRP2, RPS19BP1, ZFYVE16, CYTIP, PVR, EEF1G, TTC3, INPP5F, HEXB, PAK1, CD101, FECH, APPL2, GPD2, SERTAD2, GPD1L, SPOCK2, SMARCA4, SLC47A1, CLIC4, PLCG1, HSPA1B, SOD2, TMED8, ADIPOR2, TBCE, RPL15, RBM8A, H1-5, CERK, NLRC5, WRN, EML4, CLEC4A, STIM1, PPP6R1, SLC11A1, PTPRCAP, SGMS2, RASAL3, SOAT1, IFIT2, TMCC3, SGMS1, RGS1, MYO6, MKNK1, LIMCH1, RRM2B, CCL23, RASSF4, MBD4, TLR1, LMAN2, TMEM33, SGTA, CNN2, SBNO2, TUBB4B, CHSY1, PLSCR1, BACH1, EDF1, TEX2, DHX58, WDR36, FOS, RPL3, ARHGEF12, APOBEC3H, GUK1, PARP10, PIM3, CYTH1, ERN1, RHOH, TTC7B, GDAP2, PAQR8, BHLHE40, STK25, TRABD, RRAGD, PROS1, CXCL8, ETS1, SEC24B, SH3BGRL3, STRN4, KIAA2013, MRTFA, UTP20, WRNIP1, AIM2, SECISBP2L, SPNS1, LYZ, ZFP36L2, HPCAL1, AXIN1, ADAM17, ANKMY2, MOSPD2, KCNMB1, SP110, ALCAM, EHMT2, FNTA, ZFYVE26, CYBB, MTA1, NGLY1, GPR65, SUMF1, CGNL1, FCHO2, CLEC2D, CD109, IRF1, SAFB, PRPF31, CLASRP, RPS14, GK, UBC, CCDC88A, CDC42BPB, NCK2, TMEM109, JUND, H2AC20, CARD9, DDX60L, GZMB, MS4A7, EIF3K, RPS6KA5, XIAP, ABHD17A, TREM1, HGS, SERPINB9, RALGAPA2, ANXA5, RBCK1, ZCCHC2, CD177, PYGL, TRAF3, CCDC69, VPS37B, RTN4, HIVEP2, PLA2G15, ATP13A3, CSTA, GIMAP7, UQCRH, TRPM7, DHX36, PPP1R13B, RPS5, ATP2B4, MTHFD1L, LY6E, RPS19, MITF, GRK3, CBFB, TMT1A, STAT2, FGD3, TATDN1, PKN1, DENND2D, PPM1G, VWA8, APLP2, TRIM21, MROH1, SLC25A6, APOBEC3C, IL4R, POLR2L, LSP1, TLE5, IKZF3, SEC61B, PTBP1, BST2, PLEC, SUN2, THBS1, IL1RAP, NDUFB7, KLHDC8B, FNDC3B, MVP, DPYD, PBXIP1, SPRED1, CLEC12A, SLC29A1, BHLHE41, TXNDC16, SATB1, PGM1, YY1, IER2, RAD50, JMJD1C, EEA1, DGKH, IKZF1, SAMD1, TENT2, PPM1M, UBE2L6, VTI1A, SERPINE1, RNFT1, RPL21, CLEC7A, PPP1R9B, PDLIM1, RPL8, ELL, SLC12A6, RELA, TPM2, LRCH4, CALM1, YPEL3, CLASP2, DENND5A, DPH6, S100A4, H2AC6, SLC25A5, KLF2, H2BC12L, CRYBG3, MLLT6, RPS20, AWAT2, PRKAR2B, ACTB, UBALD2, SRCAP, TNNI2, ARHGAP1, ALAS1, APOC2, DDX39A, AHR, FBXL20, NIBAN1, INPP5D, NOC2L, DENND6A, QKI, OLR1, PDCD4, CXCL3, PHF20L1, BAZ2B, PPIP5K2, CORO1A, GALNT12, ADSL, KYNU, CNOT3, FOSL2, NACC1, NOP56, GMCL1, FAR1, BRD1, MBIP, SH3PXD2B, IPO8, TMEM86A, GXYLT1, TNFRSF10B, TAF7, PRKAA1, PUF60, MINDY3, CYP20A1, FABP5, EIF3F, SMARCB1, MRFAP1, FIG4, FAM50A, RPS12, PLAU, NKTR, CHIT1, DST, PI4K2B, HSPE1, TPM4, TNF, GPNMB, ADGRE1, LSM4, OAS2, STX3, PNKP, ISG20, GIGYF1, RBM42, EPN1, SLC6A6, FCGRT, GATAD2A, ST8SIA4, STK10, MBD3, RNF213, ARHGDIA, BSCL2, HEXD, DHCR24, CSRNP1, EEF1D, FABP4, PLP2, TRIM28, MTM1, SH3BP2, CAMK4, H2BC12, RIOX2, ETFDH, APIP, RPS15, CPSF1, EIF3G, GPAM, GTF2F1, PIK3R5, WDR75, PPIB, RPL13A, GAPDH, PHRF1, RUBCN, GIT1, RASGEF1B, PSD4, COPE, ATG7, PIH1D1, ADAM9, UNC119, IRF8, TNFAIP8, SUPT5H, HK3, RPS11, MFN1, CDKN1B, FLVCR2, ANKRD28, IL2RB, SVIL, SNX10, MIF, UBASH3B, STX12, PLS3, PLEKHO1, FOXN2, AP5M1, NSD2, ATXN3, SMPDL3A, CAMSAP2, HSPBAP1, FCAR, SIGLEC11, PBLD, DENND4C, AKT2, TLR4, STMN1, UBA7, EZR, MRPL34, ATP7A, ARHGAP10, RBM10, CSNK1G2, COX8A, CCDC88B, ATP5F1D, SLC25A40, TCIRG1, PEX19, RASA1, EVI5, HACD4, ARF6, TGFBR3, PTMA, TNIP1, FYB1, GANC, GPD1, PECAM1, COLEC12, H2BC5, MTMR10, RAB35, SAP30L, IDH1, ANKDD1B, CD302, ALDH1A1, MANBA, VPS8, CXXC1, FAM13A, PER1, GPR183, CD9, B3GNT2, DAB2, FURIN, WSB1, FTH1, BZW2, EPB41L2, APOL2, AKAP17A, ATP5IF1, QSER1, HBS1L, RPL11, TAP1, CPVL, TP53I13, ANKRD11, KLF6, SDC2, RAB13, GAK, NCF2, LGALS8, PLEKHH2, MAP2K2, MAZ, APOBEC3G, ATP6V0A1, PPP1R18, TBC1D22A, SGPP1, PHB1, ADRM1, PTMS, DIDO1, ZNF83, MAP4K1, H2AC21, CHMP7, ABCG1, MYL6, NUDT5, PNRC1, PTAR1, PLA2G12A, MGAT4B, EEF2, PRPF39, COG6, ZNF280D, SMYD2, MERTK, ACO1, DOCK7, RPS3, GCC2, CLN8, HM13, RAB3GAP2, RPL36, GOSR1, PDCD6IP, MX1, AIP, IFRD1, PIN1, CYFIP1, MYO18A, TRAF3IP3, HERC4, SNTB1, ARHGAP4, TGFB1, TM6SF1, TCEAL9, KDM3A, SCAMP1, CCDC88C, PLIN2, ARHGAP18, RRP36, MRPS34, EIF5A, PDE8A, CERT1, TRAPPC11, DPF2, TUBB, PDHX, SEMA4D, VKORC1L1, SNX13, FCHSD1, HCLS1, SORT1, SRPRA, GRK2, CEP162, EVL, OPTN, MAP7D1, GIMAP6, BICDL1, BRMS1, LDLRAP1, ACTN1, MADD, TMEM150B, ADCY7, CSK, SIRT7, LGALS3, CTDNEP1, RNF13, CD2, RPL7A, H2AC12, GPR34, PGAM1, LTA4H, FCF1, PIK3IP1, PSMB10, CD46, PSME1, MMP14, BMAL1, TPT1, GPCPD1, SSR2, TSPYL1, MDM2, TMA7, BUD31, UPF3A, CD3E, ACOT11, ZBED5, SASH3, MFSD1, DENND4A, MMD, LARP4, H2AJ, SCPEP1, RIC8A, MRPL12, FCER1G, STUB1, SCD, RHOQ, ZNF675, EGLN2, H3C1, SLC11A2, SPG11, H4C12, VSIG4, CYB5A, AFDN, RPS23, ARL4C, PRPS2, TLR2, LIPA, SLFN5, LONRF1, ODF2, FER, FPR1, NCEH1, STOM, PIAS2, ATP23, RRBP1, RPL23A, RUFY3, RAC2, CHMP2A, TRIOBP, RNF19B, CYFIP2, ALPK1, ZRSR2, FAM89A, TBC1D23, ESCO1, RNPC3, ROMO1, CLTC, EPAS1, FGD4, ITGAV, HINT1, DPYSL2, RGS2, LBH, PPP4C, ATP9B, SLCO2B1, PIK3CB, BUB3, KBTBD2, NFATC2, AXL, MMP19, DMXL1, SAP30BP, HNRNPUL1, IER5, MKNK2, CDH1, EHD4, MCEMP1, MTERF1, EMC2, GFPT1, GOLPH3, RMDN3, CHMP1A, STAM2, EEIG1, WDFY3, PRMT3, RPS6KA4, ZNF160, AP1G1, CCDC66, GPR137B, PLK3, LYST, FRMD4A, ITGB2, CRY2, ADAMTSL4, SLC36A4, SIPA1, SETDB2, VAPA, CFL1, CHI3L1, AMOTL1, ZNF335, HEATR1, ACP5, TUBB2B, DRAP1, FBXO38, PPARG, JUN, DBNL, DDRGK1, SOCS3, JTB, JAG1, CLCC1, IRAK3, TRIB1, UAP1, MARCKS, FER1L6, TRIM8, ITPKB, TTC39B, NCF4, GIMAP5, NINJ1, SH3GL1, UNC13D, CPQ, EPSTI1, GRK6, PSME2, TCERG1, IARS2, APOL6, PBX2, RNF187, ZC3HAV1, ALOX5AP, DPP8, HNRNPAB, ANXA4, MAN1C1, HLCS, SRRT, MATN2, H2BC18, CCDC50, MPC2, ZNF37A, GADD45B, SMIM30, NCF1, MFNG, CYB561A3, LYPLAL1, RANBP3, ZRANB1, ELK4, ARL15, IFITM1, SCARB1, YBX3, MMUT, GLS, E4F1, SLC35F5, CD5, DAPK1, H2AX, CCNT2, CXCL16, CCL18, BTBD6, LFNG, SYNE3, CTNND1, ARRDC2, MARCO, PTPN12, SLC30A7, ANXA7, ANPEP, ARHGAP45, NOP53, OSBPL11, ZNF638, GBE1, PTGER4, NFKBIA, BRD7, H1-10, YKT6, ABHD2, COTL1, UQCRC1, RAB43, LENG1, GEN1, MRPS26, SIPA1L1, PIK3C2A, TANC2, METTL9, CARD8, SLBP, HNRNPA0, RPL35, DGKZ, USP9X, PRPF6, THOC5, H1-2, EXOC5, FBXO30, AKAP9, MSR1, DNMT1, ANP32B, ARHGEF1, ATP6V1C1, JUNB, CAPZB, SBF2, PMAIP1, MYSM1, CACNB4, WDR55, WLS, SDCBP, PDE4B, OSBPL1A, PTAFR, SCML4, LONRF3, ACAP1, CD247, KCTD12, LRRFIP2, POLD3, CYP27A1, MAP4K4, TYK2, SLC25A37, PLXDC2, RPL13, PSAP, DCAF6, SHTN1, LILRA4, B3GNT5, LRP1, ZNF823, EIF3B, SNX24, CTBP1, USP33, DAAM1, TMPO, HIPK2, UBE2M, COPG2, E2F4, UBTF, KAT2A, GLUL, SEMA6B, RTF2, ITGA6, RANBP1, AKAP8, MKLN1, NHLRC3, EHD1, OSGIN2, DDX60, NF1, TOB2, NDUFS7, H2AC14, KIF21B, SIK2, ABCC4, TRIM26, SH3KBP1, IRS2, TBCC, CD300LF, FKBP8, TCF7L2, ZNF320, TMEM170B, CBX6, THADA, LEPROT, FGR, FAU, NT5C2, SRF, IER3, CD3D, COMT, DDHD1, GPSM3, KBTBD8, RAPH1, USF2, IDH2, PIK3CA, CHD3, GATAD1, RAB8A, TNRC18, FLII, RPS9, IL10RA, CSGALNACT2, CA5B, DUSP5, MYOF, HMGA1, CYC1, NRIP1, TNIP2, SSH2, ALOX5, SPN, LSM6, RCOR1, CD3G, CMAS, TBC1D4, KIAA1671, TGM2, NFKB2, EXOC6B, SDF4, CLTB, DNASE2B, USO1, SHKBP1, APP, KRCC1, IFI35, TMEM259, NUMA1, ERGIC1, RNF40, TIMMDC1, RALY, FDX1, ANO6, PCYT2, TAF1B, UBXN1, PFKL, BAG4, RAP2B, PSTPIP1, LASP1, FAM53B, SKAP1, RILPL2, H2AC19, AGTPBP1, SLAMF7, FBXL14, ZNF100, MICAL3, WASHC5, ATP8B4, CCPG1, H1-3, MAFB, DRAM2, NME3, PRKCSH, TLN2, JADE2, IRF2BP2, PRKCB, EXOC1, AKNA, SUMO4, ADGRE2, ATP13A1, ETV6, VPS13C, FBRSL1, SART1, A2M, PSMB6, MRC1, PPP1CA, RPL27A, PGAM5, STK11, CPEB4, PLD3, MCCC1, PSMC3, H1-4, SLC7A7, QTMAN, DUSP1, IKBKG, FEM1C, ROGDI, COX5B, PPP1R12C, PSMC4, NUDT4, REEP3, KIAA0232, SPIRE1, SKI, FRK, MTR, CD68, MGAT1, GCA, HCFC1, DCTN5, LETMD1, MMP2, ZC3H18, IFNGR1, EEF1B2, CEPT1, UBE2E2, IGF2R, PLEKHB2, PLA2G4A, VPS13B, AMIGO2, CD69, ZUP1, CDC37, IL13RA1, MBTD1, KRIT1, VAMP4, ZC3H4, TFPI, RASSF8, KLHL12, GPS1
Column: mmc2.xlsx-Sheet1-Unnamed_6

Paper: PMC7114558
